Gene lists read by software from the paper's tables and supplementary files (Rummagene). Names were converted to human gene symbols, whatever the organism studied; row order is not kept.

Genes (5): PLSCR4 SH3BGRL2 AVEN TAFA2 ZNRF2
Column: 12864_2018_Article_5297.nxml--Genes
Caption: contribution of every individual to each CNVR is reported in Additional file 4: Table S**3**  CNVRs found in only one breedPCDHB6, PCDHB10, PCDHB12SH3BGRL2LOC101085660AVENPLSCR4ZNRF2CB1H4orf22FAM19A2

Genes (16): ANXA10 EMC7 SNX25 AVEN PAX6 KCNH5 ELP4 RYR3 THOC3 BMAL2 PYROXD1 ANTXRL CHRM5 SH3BGRL2 MICU1 SYDE2
Column: 12864_2018_5297_MOESM5_ESM.docx-0-ID
Caption: the 46 identified genes were submitted to the David Bioinformatic Database but for only 2**5**  Table S4. (DOCX). David annotation of genes in all CNVRs. List of the annotation gene names GO terms (BP: biological process; CC: cellular component; MF: molecular function), and KEGG pathways. (DOCX 22 kb)

Genes (8): PER3 BMAL2 ANTXRL KCNH5 PYROXD1 MICU1 SNX25 ANXA10
Column: 12864_2018_5297_MOESM3_ESM.xlsx-Foglio1-Unnamed_9
Caption: The size of the singleton regions (62 CNVRs) ranged from 5 Kb to 28**3**  Table S2. (XLSX). Singleton CNVRs and list of annotated genes. (XLSX 14 kb)

Paper: PMC6288940
